Paper: PMC6558280 (part 1 of 2)
Gene lists read by software from the paper's tables and supplementary files (Rummagene). Names were converted to human gene symbols, whatever the organism studied; row order is not kept.

Column: 41375_2018_311_MOESM2_ESM.xlsx-Reh-Closest_Gene
Caption: and S2H, for full list of RACE peaks and closest gene see Supplementary dataset **1**  Supplementary dataset 1
Genes (398): KHDRBS2, MTCL1, TFAP2C, PDGFD, MICOS13, GFOD1, FBLN1, TTC29, NKAP, C7orf33, IBTK, FAAP20, PRR16, CD5L, PDHX, EMP1, MAT2B, EFCAB12, USP47, SERPINB12, ARID1B, TRPC4, NEDD1, QDPR, USPL1, CAAP1, IRS2, FOXK1, SIL1, RPL32, COMMD10, DMD, NAA10, TMCO5A, SEC16B, NLGN1, SMARCA2, GPIHBP1, PAIP1, SLC10A2, SLC4A1AP, CABLES1, AUTS2, DSCAM, DKK2, CPSF2, CMC1, GPR26, DLG5, POT1, NPY2R, GOLGA8B, FAM241A, SOX9, LRFN5, SELENOT, TGFA, FAM110B, CD47, UBE2R2, VPS4A, CHL1, SEL1L, ALG10B, VRK1, FBXW7, FBXO21, MCF2L2, DPH5, ROBO1, CMC2, CLIC5, PLPPR1, FAM227B, AFF3, TACR3, BCAT1, SNX16, LY86, PRPF8, TUSC3, CDYL, PCDH10, PIGP, HSD11B1, DGUOK, SHROOM3, CDK6, CRYAB, LRATD1, TMEM106A, UCP2, CEP68, ARAP2, TLE1, DAB1, PPIF, PSMA1, RSL1D1, TNFAIP3, MCM3, GALNT13, XPNPEP1, USP25, SND1, CLPTM1L, MSR1, RTL4, PIK3AP1, PIK3R1, CDKL1, TTPAL, CHST11, ATP5PO, DDIT4L, NSMCE1, CTNND2, APRT, RAG2, GJC3, RNF167, NPC1L1, FARS2, NTSR2, SLC39A10, CYLC2, GYPA, PUDP, MTX2, MED13L, PPP3CC, MSL2, CDC73, CSMD1, CHD6, CHORDC1, WARS1, QKI, PTGS1, PCLO, COX5A, AMBRA1, MTPAP, MRPL57, CD180, IRF2BP2, TOP1, PRL, NDUFA5, ANK2, COX14, GTF2F1, APBB1IP, PRKG1, EPM2A, PRKAA2, NAALADL2, ZBBX, LSM7, KCND2, C2CD4B, TOMM34, LBH, GREB1, MCM3AP, RPL3, MSANTD3-TMEFF1, SLC38A1, CRADD, S1PR4, KCNIP4, NAA38, FTCD, HS3ST1, RPLP1, PTPDC1, ADRB1, PET100, AP1G2, NAB1, LRRC58, SCAF11, EPOR, CEP192, TMEM161B, KIRREL3, UTP23, ARL15, BEND7, ING5, PALM2AKAP2, LRRC34, BUB3, LRFN2, SAT2, PTGDR, MCCC1, ZNF830, QTRT2, TLL1, FAM124B, DCTPP1, A1CF, PET117, ETS1, FRMPD4, FSTL5, MAGEF1, TOX, PEPD, DNAJB11, PIK3C3, PTOV1, ARLN, ZRANB3, JARID2, CSTB, GBA3, CCNG1, TIMM21, CHRNA9, SLC12A4, NECTIN1, SUMO3, NDUFB10, SAXO1, GALNT18, SNAPIN, PFDN1, SYK, RPS6KA4, CEP290, SPEF2, BCL2L11, SSR4, SPINDOC, BMPR1B, KCNF1, HMGB1, OSBPL5, MCEE, CALN1, SLC19A1, DISP3, TENM2, ZFYVE16, MMGT1, LRMDA, PA2G4, TSPYL4, ARL4A, ETV1, PRKAG2, TRAM1, SORCS1, BET1, RPL37A, CNTNAP4, FHIT, CCBE1, RBL1, USP12, FGGY, MRM1, PTGER4, BNC2, NGLY1, SAMSN1, VPS13B, SHISA9, RYR3, SLC4A10, SERPING1, CIMIP6, HTRA3, PTPRM, NANS, AKNA, PRDM13, OSMR, RBFOX3, GCC1, IER3IP1, NDUFB4, PQBP1, LDHB, SH2D4B, SQOR, ADGRL4, LRRTM4, GNG11, UACA, ALDH1B1, SH2B3, SLITRK5, ADARB2, MRPS21, FBXO15, ACYP2, SPATA33, CLINT1, UFD1, HINT1, KIAA1217, REPS1, PITPNC1, DDX10, TCF4, NAV3, FCN2, CLXN, DTNA, DBN1, CXCR4, KCNT2, GOLGA5, CTCFL, PFKFB3, DNAH3, IRF2, PTPRN2, DIAPH3, AKAP7, ALDH3B2, PPP4R2, SEMA5A, MED20, PARP14, MAP2K6, CNFN, TBXAS1, FCHSD1, SMIM21, ZNF644, ONECUT1, USP28, ITM2A, IL15, GADL1, SLC60A2, HSPB3, EIF4G2, SH3BGR, KIF18A, RAG1, EGFL7, MUC5B, GTF2A1, HLA-DPB1, GPR137B, VAV3, TRIM42, PSMD11, GADD45B, FAM133B, OTUD1, FAM110A, RPL6, AGR3, HTR7, TRAPPC8, PSMA6, OLAH, CHAT, CDH12, INSIG1, MAPK4, PTPRK, TBX18, CCDC63, ZBTB43, CFAP299, BCKDK, SLCO4C1, MOCS1, TMPRSS15, MN1, ROBO2, SGCZ, TMEM255B, SLC6A20, ANG, RGS3, PAN3, FREM3, SNRPA1, CTTNBP2, PRR20C, ST3GAL1, DRC8, DMAC1, EEA1, STON2, FLRT2, KCNK10, CPA6, EPB42, RD3

Column: 41375_2018_311_MOESM2_ESM.xlsx-Namalwa-Closest_Gene
Caption: and S2H, for full list of RACE peaks and closest gene see Supplementary dataset **1**  Supplementary dataset 1
Genes (357): PCLO, OSMR, C2CD4B, ZNF438, RPL6, TPD52L3, ABCB1, DNAH3, RAG2, CD99L2, EZH2, TMTC2, C16orf82, MAN1A1, CMC2, FOXN3, AKNA, CD109, STK32C, SLC60A2, TACR3, TBX3, PPP4R4, PWWP3B, TRAPPC8, PEPD, PBX1, CD47, SEC61B, ARL4A, SNTB1, CLPTM1L, SLC6A15, ADGRL1, UACA, SND1, FGF20, ATP5PO, SERBP1, ADAMTS5, CNFN, LEMD3, PTGER4, RPL13A, MAGEA1, PPM1A, HSBP1, S1PR1, SLCO4C1, CEP44, PTOV1, AFF3, HSPB3, HMGXB4, RRM2, MCCC1, ADAM18, OR51B5, CTCFL, PYCR1, SLC15A4, FTCD, RYR3, CFAP299, PERP, NEUROG1, MC4R, ACYP2, SNRPA1, FRMD6, SLC39A10, GJC3, CD48, EFNB1, LILRA4, BLTP1, HSD11B1, DISP3, POLR2D, PCDH10, SLC26A8, PCNX1, CLXN, COL28A1, TMEM18, MSR1, LCLAT1, DDX18, ETV5, MED13L, HMGB1, NECTIN1, CASK, SEMA5A, LDHB, IMMP2L, SYCP2, PLEKHF2, SELENOT, MRPS7, DDIT4L, C4BPB, GALNT13, SEC16B, ETS1, LGALS16, MTX2, KIRREL3, CLN8, DTHD1, UTP23, NAALADL2, ANK2, LY86, RBL1, TRPC4, WARS1, AMBRA1, ASB3, ACO1, GLUL, NMT2, SQOR, SAT2, CTIF, TOMM34, ZSCAN25, IGSF11, APRT, NGLY1, SYT9, BCL2L11, SLC4A1AP, GFOD1, UTS2B, TMEM132D, KCNS2, ANG, TCOF1, LRATD1, BMP3, GALR1, RPL32, ETV1, NFATC1, TMEM140, PCDH11X, CEP68, BET1, RCAN3, EXOC4, ATP8A1, EIF4G2, IER3IP1, FRK, MDGA1, MTPAP, NDUFAB1, DZIP1, LHX9, MMGT1, AGBL1, FOXP1, NDUFB4, PIK3AP1, FIGN, LTBP1, NRXN3, PRR16, NRG1, MKLN1, NDUFB11, HSD17B12, OR10P1, CTNND2, ZNF644, DPYD, MN1, IL15, HS6ST2, PDE4B, MYO1B, CPSF2, TMEM255B, PGRMC1, GHITM, SMARCA2, PA2G4, SGCZ, MUC5B, BNC2, RBX1, AP1S3, SLC24A4, NAB1, KCTD7, BACH2, LRRTM4, ISG20, TRIM42, CES5A, METTL22, BCAT1, PSMA1, HMGA2, MLPH, FAM135A, SORCS1, FSHR, ST8SIA1, WNT5B, CDH12, FAM161A, POT1, PAPSS2, TMPRSS15, ARLN, KCNN2, ACTRT2, GINS3, NEDD4L, NFAT5, MRPL57, IRX4, STON2, CACNG5, DDAH1, TMEM61, RGS3, BIRC2, REG3G, CEP43, DGUOK, TECRL, GOLGA5, ARAP2, CCDC71L, CHORDC1, PET100, NMBR, ST3GAL1, EDNRB, RSPH1, CSMD3, CCDC93, LRRC34, LPCAT1, PTGES3, ISL1, SETBP1, CNTNAP5, MALT1, TMTC4, MTFR2, TMEM47, TRAM1, RPL37A, CNIH3, NFE2L3, RIC8A, MFGE8, SLC19A1, ZNF732, PTPRN2, RPLP1, NEB, WRN, PLPPR1, PRDM9, USP28, TOP1, BCKDK, DPH5, ITM2A, BMERB1, FBLN1, GREB1, TEX29, HLA-DPA1, MCEE, BUB3, RMDN2, FLT3, DEPTOR, OPN4, CADPS, COX14, CTTNBP2, MSX1, SSR4, SALL3, DNAH10, CDKL1, ZDHHC19, XXYLT1, GPALPP1, AUTS2, TUSC3, PRKD1, CAAP1, CLSTN2, PRKCD, INO80C, HEATR6, MYCBP2, FMO1, CLVS2, MEX3C, BTRC, DRC8, ADGRL3, CHD6, CXorf51A, NAA10, SH2B3, GREB1L, PELI2, FCHSD1, DIAPH3, NDUFA5, COX5A, HAO1, RAD21, TMX1, KHSRP, LBH, MRM1, ZHX2, SCLT1, MAPK4, SHROOM3, DNAJC5B, CPA6, PSMD11, HTR2C, LPP, S100A6, RGS7, ZNF595, SLC10A2, GNA14, SOX9, PQBP1, GYG1, CNTNAP4, CCDC125, INAFM1, PISD, ATXN3L, KIF18A, RANBP3, SCAF11, TBX18, ANTXR1, UCP2, MIXL1, EEA1

Column: 41375_2018_311_MOESM2_ESM.xlsx-L428-Closest_Gene
Caption: and S2H, for full list of RACE peaks and closest gene see Supplementary dataset **1**  Supplementary dataset 1
Genes (578): EFCAB11, FAM241A, MYCBP2, JRKL, SLC35F5, SLC19A1, CTNNA3, ENTHD1, CD180, TBX18, PEX2, MAN1A1, SEMA6A, BARD1, MED30, AMPD3, SRGAP1, AKAP7, FRMPD2, HAPLN1, ANXA13, CBLN2, MCF2L2, NFKBIA, GRM5, GLUL, TMPRSS15, DPP10, KRABD4, MAST4, UTP18, PPFIA1, PLCXD3, PTGER4, MARCKS, ZBBX, DYRK2, OR51B5, UNC79, CD200, PTGES2, ITGBL1, ISX, STS, TRNT1, MMGT1, GRM7, BCKDK, ZNF804B, BLTP1, TUSC1, PGRMC1, OR4D11, RBMS3, RGS7, PPY, CYRIA, MUC5B, CCDC71L, TPK1, ARL4A, GALNT5, PTPRE, TNS3, F12, NEDD9, PLCB1, FAM91A1, PTOV1, EMP1, GPR85, FRMD6, BCKDHB, PRR16, MACROD2, ST8SIA4, FAM135B, RHBDD3, PTPRG, CPNE4, FOLR1, ZNF521, PTPRK, TMEM61, ZDHHC19, TOX2, C6orf118, RYBP, WNT2, MYCL, MMUT, DDX53, PIEZO2, KLF4, QTRT2, RAPGEF2, CDH12, IER3IP1, PPP1R14C, RCAN3, LRFN2, ANO10, NKAIN2, STC1, CAAP1, PFDN1, SMAP1, GOLGA5, MAFK, LDHB, PTPRO, PPM1L, HS3ST5, ZNF703, HTR2C, GYG1, SUSD4, PNLIPRP3, COX14, GPM6A, NEDD1, PCDH10, DNAH5, RBFOX1, MAGEA3, CACNG4, TCOF1, BNC2, CCDC85A, PTCHD3, SORCS1, NYAP2, FGF13, FSTL4, RAPGEF6, NAALADL2, PUF60, PRELID2, SLC16A7, AGBL1, KRTAP13-3, SAMSN1, ACBD6, MTFR2, LY86, TGFBR1, SGCZ, DIAPH2, RPS6KA2, ASCC3, SLC3A1, EXT1, KHDRBS3, DOCK9, TMTC3, BCAT1, LATS2, HMGA2, IGFL1, BLM, SHISA9, BEND7, COL1A2, LZTS1, ST3GAL1, FBXO4, NBEA, FRK, SF3B1, MYCT1, SSTR2, ICOS, SLAMF1, GABRA1, CST8, CPNE8, ETV5, HMGXB4, LARGE1, IRX4, RIMS1, RPS29, ROS1, KRT28, TMTC1, VPS54, SPP2, GALR1, CRYM, BATF, POLR2D, CHMP2B, SULF1, PEPD, ERRFI1, FAT3, AUTS2, PWWP3B, ZPLD1, TM9SF2, ROR1, PKN2, CNBD2, ZC3H15, MSR1, GTF2F1, LRFN5, SLC10A2, HACD1, PRKCD, ASNS, ACO1, PTPRN2, TMCO5A, COL6A3, HGF, RWDD2A, ADGRL3, ARLN, ANG, C2CD5, CDKL1, CBY2, SELENOT, NR2F2, PPM1A, DEPDC1B, LGI1, CPA6, AP1M1, WARS1, CACNA1E, GPR158, NPFFR2, CXorf51A, GRID2, FRMPD4, GCOM1, NMNAT2, ZHX2, TENM4, ACVR2A, SFMBT2, GALNT17, PDCD1LG2, USP25, TNIP3, PCDH9, MSRB3, LBH, CEP78, YWHAZ, SHROOM3, HEY1, ONECUT1, TOMM34, DPYD, DCBLD2, CD47, RTL4, RDX, CCNG1, NOX3, DPH5, SKA1, ROBO1, GPR26, CCNH, ATXN1, ZBTB20, INSIG1, PDE4B, CSMD3, DNAJC9, CCT8, CGGBP1, ELAVL2, EPM2A, ALDH1A1, LRAT, TFDP2, FAM133A, TMEM33, ARHGAP26, TRHDE, ANKRD22, PTPRZ1, NR3C1, ASB3, PLPPR1, GINS3, PDZRN4, IGSF11, RFX3, NBAS, FCHSD1, SMIM21, DESI2, ADGRL2, PHACTR1, SPMIP3, C16orf82, HHIPL2, NEB, SPHKAP, SLC25A40, PLPP3, DENND5A, GRIK2, LPP, CMBL, REV3L, KRAS, PSMD11, APBB1IP, STK17B, CNTNAP5, LRP12, ILDR1, TLL1, SLC4A10, DSEL, GALNT18, TUSC3, TBX3, ZBTB7C, SMC2, SSX2IP, GULP1, GRIK1, ZNF675, SOX9, TMEM132C, CHRD, SLC22A10, DENND4C, BCAS1, ATXN10, FTCD, DAB1, TRPC4AP, LRIG3, KIF1A, MTX2, KSR2, MC4R, AAMDC, POT1, RYR2, DDX18, ASAP2, ADAMTS5, MAT2B, CLDN10, ISL1, BMPR1B, ARAP2, CDH6, ABCA8, PCLO, SPATA16, ITGA8, TCF23, FCN2, NAA10, CRISPLD1, TBC1D23, USH2A, KIF18A, RPLP1, CTNND2, IRAK1BP1, CRADD, IL15, PMEPA1, C6, GRXCR1, VCX3A, GREB1, PPM1H, TMEM47, PTPRD, KCNMA1, IKZF1, BRINP3, PCDH15, NAV2, NDUFA5, MTSS1, INO80C, GNA12, GPR141, NAB1, EGFLAM, CERS6, CYSLTR2, SLC35F3, MAP3K7, ACTN1, ABRACL, RRM2, SCGB2B2, SOWAHC, MATN1, CYLC2, TFAP2A, TNFRSF11B, OSBPL5, TFAP2C, PTK7, PCBD1, NKAIN3, GIPC2, GLRA1, PRKCA, NSMCE1, LRATD1, PLET1, CMC2, PRKD1, KIRREL3, TENT5A, NLRP1, NLGN4X, RIPK2, CNIH3, UPP1, CHL1, TMEM98, BASP1, RBBP8, ATP8A1, XYLT1, CTCFL, SLC26A7, PRR20C, SCN2A, ANXA11, SLC4A3, PRRX1, CHST11, OLFM3, FBLN1, SACK1B, DMD, NEDD4L, MDGA1, FAAP20, HMGCLL1, DNAJC5B, ADAMTSL1, SYTL2, MZT1, SLC25A21, CHST15, MCM3AP, CCR4, CFAP47, BET1, FSHR, TMX1, MAP2K1, CHSY3, COMMD10, ASS1, ZDHHC15, IBSP, TM4SF4, IBTK, JAM2, GALNT13, ANK3, ANKS1B, YJU2B, GADD45B, FAM133B, TNFAIP3, CTTNBP2, RAB2A, USP12, RNGTT, GOLGA8B, CALN1, COX5A, SPCS1, RNF19A, CDH7, MTLN, LRIG1, CD59, SPEF2, CDK6, MAFB, IRF2, DNAH3, RANBP3L, GATA3, STK32B, CPED1, MALT1, NECTIN1, TRAM1, ATP5MC3, DCC, PRKN, TPRG1, CSF1R, BAZ2B, KCNH7, UNC50, HLA-DRA, SEC61B, SFT2D2, TRIM69, MCOLN2, SCAND1, ETS1, BCL2L11, RNLS, ETV7, CACHD1, FAM227B, FAM13A, SMARCA2, ATF7IP, UBE2E3, MINDY3, SLC13A1, FIBIN, PET100, PDK3, DGKB, PATJ, LIPM, PBX1, CCDC125, SOWAHB, ECE1, SNX2, GALK1, SSR4, KIF26B, SETBP1, ITM2A, RALB, SEC16B, FOXN3, OSMR, ZFAT, TMEM132D, CDH18, DNAH6, VCX3B, NOVA1, PMCH, NAP1L3, CNTNAP4, SAXO1, UCP2, TRIO, CPSF2, GNAQ, RABGAP1L, PSMA5, SAXO6, LAPTM4A, CCER1, SMC3, CEMIP, KCNE3, KCNF1, DTNA, CEP68, TXNDC8, TNFRSF11A, SNAP23, VWC2, REG3G

Column: 41375_2018_311_MOESM2_ESM.xlsx-L1236-Closest_Gene
Caption: and S2H, for full list of RACE peaks and closest gene see Supplementary dataset **1**  Supplementary dataset 1
Genes (547): CDH6, SNTB1, COX5A, OR13F1, PBX1, ATP8A1, CCDC148, PDGFRL, MCOLN2, GLRA1, PDE1C, SLC12A4, FRMPD2, PKD2, TRNT1, DYSF, OR51B5, SLAMF1, ID4, SNX9, ASB9, GLIS3, CFAP95, HMGXB4, GTF2F1, SNAP23, THSD7A, BRINP3, CDH12, NMT2, PPY, FRMD4A, POU3F4, SOWAHB, SCGB2B2, ASTN2, NKAIN3, UNC79, SKA1, TRHDE, AMPD3, TNFAIP3, RGSL1, FHIT, TRAF3, CTNND2, HMGA2, IRX4, CSMD3, MCF2L2, TGFBR1, RPS6KA2, TBC1D19, PDE5A, RAPGEF6, SLC22A10, RPS6KA4, GRM8, BCKDHB, BCAS3, MSR1, NAB1, DOCK9, ERRFI1, TCIM, ISL1, MLPH, PFKP, ANG, CFAP47, C12orf76, IL1RAPL1, KIF1A, CFAP58, TUSC3, RANBP3L, MKLN1, FSIP1, CNBD2, CSMD1, IGSF11, HSPB3, PTPRG, MC4R, MZT1, PDK3, FAM133A, ANXA13, SCN3B, ST8SIA4, SORCS1, ZNF703, UTP23, SEL1L, ATP23, PATJ, TRIB2, KLF4, KCNE3, SLC35F5, BCKDK, KRT28, RTL4, FAM241A, CPED1, FRK, PRRX1, MDGA1, LAPTM4A, NR3C2, DOCK5, NMNAT2, IER3IP1, MTFR2, APRT, MAFK, PTPRZ1, SMARCA2, KCTD8, CTNNA3, SAXO6, KLF6, IRX2, RPLP1, CHM, HTR2C, SEC61B, KHDRBS3, TMX1, CDC73, BLTP1, USP28, SETBP1, FAM133B, AGBL1, LUZP2, TMEM132B, CD99L2, SLC25A40, ROBO1, RUNX2, MAFB, ARGLU1, NEDD1, TBX18, GPIHBP1, FCN2, CEP78, IGFL1, CALN1, KIRREL3, AKAP7, SOX9, MAN1A1, ROBO2, LMNTD1, LRIG1, GCOM1, GJC3, CPSF2, IBTK, DESI2, PCDH10, BTRC, TLL1, MEIS2, KITLG, TFDP2, CRYM, HGF, GALR1, LRFN2, NCEH1, NR0B1, LBH, NDST3, MID1, NDUFA5, GRB14, CNTNAP4, DAB2, DENND4C, DAB1, SELENOT, METTL15, EEA1, STK32B, UCP2, STK17B, TOX2, KRAS, VCX3B, TRAPPC8, IRF2, BCL2L11, DPH5, SPTBN1, PKD1L1, TENM2, MUC5B, LAMA2, SLIT2, TLE1, IRAK1BP1, MAPK10, TMTC3, SAMSN1, POLR2D, LARGE1, KCTD12, CAAP1, HAPLN1, GALNT13, ENTHD1, IRX5, SPINK2, ELMO1, CD200, CDKL1, ADGRL2, HSD17B2, QTRT2, GALC, HHIPL2, SEMA6A, QKI, SLC45A1, PLCL2, ATP5MC3, IL21R, CXCL8, PIEZO2, PTK7, CEMIP, CRADD, CHL1, SLC35F3, ACTN1, GRXCR1, TACR3, BLM, KRTAP13-3, MAT2B, MALT1, LRP12, SOX5, DLG2, TM9SF2, FOXN3, RYBP, PAPSS2, GREB1, ATXN3L, GRID2, KSR2, CMC2, CPA6, TRDN, MYCBP2, CBLN2, ARAP2, RGS7, RYR3, SH3YL1, MAGEC2, RIMS2, CST7, ANKRD1, XPNPEP1, NR2F2, CERS6, GYG1, BCAT1, SH2D4B, ETS1, BET1, FBXO21, CCDC85A, C11orf87, TENT5A, ZDHHC19, RCAN3, ACYP2, SFMBT2, TMPRSS15, ZNF521, DIAPH3, CBY2, ZBBX, BAZ2B, STARD3NL, COL1A2, HS6ST2, C6orf118, ARHGAP40, PPM1H, PHACTR1, GRM7, SAT2, SGCZ, SSTR2, SFSWAP, RWDD2A, BMPR1B, PSEN2, GSTA4, SYT14, DCBLD2, AUTS2, SLC3A1, MED30, GPR137B, DENND5A, MTSS1, CSF1R, PET100, GPR85, MAP3K7, GPHN, ZFAT, XYLT1, EIF4G2, ORC5, ARL4A, PTPRK, HS3ST1, FOXL1, FSHR, ABRACL, GABRR3, PDZRN4, TFAP2C, UBE2E3, INSIG1, TRPM1, CYCS, MAGEA1, PEX2, CIMIP6, CYRIA, CRPPA, CCDC39, COLEC12, LPP, NEDD4L, TMEM61, EGFL6, ARLN, CTTNBP2, ACO1, NLGN4X, PPP1R14C, ITGBL1, MRPL15, VCX3A, PEPD, SKP1, NLRP1, CCDC125, NOX3, GINS3, PXDNL, STK32A, SLITRK6, DDX18, PRICKLE2, STON2, NPFFR2, CD5L, KY, ATP8B1, TECRL, MAST4, LIN7A, ANK3, LRAT, LY75-CD302, AMPH, IYD, GALNT5, EXT1, VRK2, MYO1B, DNAH3, NKG7, ZNF675, CNTN5, FCHSD1, SERPINE2, RGMA, PDCD1LG2, CGGBP1, ITGA8, RNGTT, C1D, DPYD, IL2, GSTCD, PDZD2, KCNS2, IL15, TGIF2LX, CTCFL, RABGAP1L, SPMIP3, BEND7, RAD21, CNTNAP2, GRIK2, TMCO5A, PTGER4, ADGRL3, HMGCLL1, GATA3, GCK, KIF26B, EIF3H, CPNE4, ECE1, KCTD14, PGRMC1, BNC2, TMEM132D, PRR16, GOLGA5, PLXNA4, SPAG17, TAC1, PA2G4, DCC, TMTC1, NKAP, CCR4, ETV5, SSR4, ASAP1, FAM13A, CBLL2, LRMDA, CCDC71L, DIAPH2, PRKCD, ARG1, ARHGAP15, TBXAS1, AZIN1, SDK1, ROR1, WDR41, ABCA8, SLC35F1, LIPM, BATF, ASB3, EGFLAM, CLXN, PPM1A, TMEM47, ZNF804B, AQP9, VPS54, DNAH5, SIVA1, HACD1, ONECUT1, PLPPR1, FAAP20, GLUL, ADAMTSL1, TAFA2, NR3C1, AP1G2, ICOS, ISX, RIPK2, DTWD1, ITM2A, SLC25A21, GALNT17, AXDND1, PMEPA1, FLRT2, KCNMA1, LRATD1, KCNF1, DCAF8L1, RAD54B, PRKD1, CMBL, DUSP10, SMC2, CNTNAP5, TNFRSF11B, FRMD6, MED13L, RPS29, TBX3, ZDHHC2, RDX, TAAR9, MTX2, SSBP2, PDIA4, CD47, TRPC4AP, HS3ST5, PLPP3, NOVA1, PCDH11X, RALB, ABCA12, FAM174B, REV3L, REG3G, PROK2, TPK1, DCLK2, TRIM42, NAA10, IKZF1, POT1, SPHKAP, UGT8, ADAMTS5, BIRC2, TNFRSF11A, TPRG1, FBLN1, FMO2, HUNK, PCDH9, DORIP1, CCDC91, LY86, FTCD, GALNTL5, LRIG3, KLHL13, KCNA4, TFAP2A, NAALADL2, CST8, SACK1B, SLC16A7, NEB, ASAP2, BASP1

Column: 41375_2018_311_MOESM2_ESM.xlsx-KM-H2-Closest_Gene
Caption: and S2H, for full list of RACE peaks and closest gene see Supplementary dataset **1**  Supplementary dataset 1
Genes (1221): ZNF599, GALNT17, ZNF595, CSTB, HSD17B2, LRPPRC, CST8, KCNJ2, CEP290, ADCK1, FRMPD4, PRMT3, SEL1L, MAGEA11, DPP10, DACH1, MAD1L1, FUT8, GPR137B, GTF2A1, SNCAIP, GUCY1B1, NDUFB5, MCM3, NUP62CL, TACR3, IGF1, HTR7, AKAP1, RANBP3L, MKLN1, TMEM167A, NIPAL2, CMC2, RIC8A, ATP8A1, MAGI1, BRINP3, CEMIP, ZNF81, STK32A, ETNK1, PDCD7, THOC2, LHX9, TBX3, IDNK, ZNF727, TTC8, TXNDC8, ATXN7L1, SAMSN1, EZH2, POT1, CYFIP2, FHIT, BCAS3, SAMD5, LAMA2, ASTN2, PARD3, CMBL, POF1B, PARD3B, ARL15, PCDH20, EXTL3, CADM1, SSR4, CTNNA2, TMEM243, WWOX, CGNL1, RXRA, IGSF11, GINS3, CCDC71L, MOGAT1, ADGRL3, SCAND1, DNAJC9, AMBRA1, MMD, UNC13C, CAMK1D, PTPRN2, RPL13A, TBX18, FHL1, PGRMC2, TFAP2C, DRC11, GTSF1L, BRMS1L, LCA5, GABRB1, GPHN, MAGEB16, CALD1, IBSP, KIAA1217, GRXCR1, CRNN, KCNQ1, SPANXN1, TMEM132D, EIF3H, LRIG1, ARRDC3, XYLT1, BNC2, PTPDC1, CEP68, KITLG, ICE1, MLF2, INPP4B, SOX9, ATP5MC3, CARD11, PSMA1, RTTN, MLPH, COX14, TMEM33, ADAM28, FGFR2, SLC16A7, FMO5, SPEF2, TLE1, CCDC91, SLC38A1, DPP6, OR10P1, DAB2, IRS2, ANKRD30BL, ZNF521, DCC, GPR139, ANKRD7, ALG1, SLC45A1, ETS2, PROKR2, DESI2, OR13F1, CPSF2, PTGFR, DGUOK, SNX29, GRIK2, HJURP, SPAG16, EDA, CHGA, SEMA6D, ATP8B1, MED13L, TRAF3IP2, TRIO, PTOV1, IL2, DPH5, RXRG, ACO1, QDPR, IFTAP, ANG, SI, PCDH7, SPINK2, ACTN1, PARP16, HTR2A, LAS1L, NAB1, C6orf118, NEB, DISP3, RWDD2A, LRAT, NPFFR2, TRPV4, ZDHHC2, TENM4, OSTN, WNT2, REG3G, B3GNT2, CSF1R, OLIG3, QKI, CD99L2, PABPC4L, MLLT3, SUMO3, BET1, ITGBL1, LEKR1, PXDNL, NSMCE1, FAM227B, MAFB, NUP93, REPS1, MGMT, RPS29, YWHAQ, TMTC3, BRF1, NAALADL2, SORCS1, PLD5, BCKDHB, ACVR1C, MICU3, KLF4, NKAIN3, YWHAB, AMPD3, GHITM, CPNE4, MYORG, INSIG1, SYNE1, PPM1H, SLITRK5, FAM110B, FLT1, CTTNBP2, FAM120AOS, PDE1C, FAH, SEMA3C, GNG2, PPFIA2, TRAPPC8, BMPR1B, HSD11B1, FRMD6, TMTC4, PHF21A, SATB1, CYRIA, MRPS30, DGAT2L6, ATXN3L, MZT1, NRG3, LRATD1, DENND4C, SPTBN1, CARS1, PDGFRL, FIGN, CLXN, EGFL6, SOX5, ENTHD1, ALKAL2, BATF, CYCS, PRRX1, ZNF675, QTMAN, SPANXN4, LRIG3, TDP1, TIAM1, S100A6, LIN7A, NECTIN3, BUB3, RTL4, TPRG1, ADGRE3, FLRT2, BMERB1, CAMKK2, ASAP2, NKAIN2, LAMP3, LRRN1, ISL1, DUSP26, KCNMA1, PDZD2, LARGE1, CACNA1E, CFAP47, COPS8, UNC5D, CHM, COL4A2, RAG2, LRP8, SAP130, ANKIB1, MCM3AP, DENND5A, NLRP1, KIF16B, CNIH3, VWC2L, MYBPC1, SLC8A1, WDR49, TGFBR1, PWWP3B, TTLL7, CBY2, FBXL7, FREM2, LATS2, HTR1B, DNAH3, CDH4, PCYT1B, NR2F2, MMAA, LRRK2, CAAP1, UST, RETREG1, C3orf80, CTCFL, CBLN2, TMEFF2, IL15, SFRP2, MSR1, FSIP2, AGBL1, SKA1, VCX3B, ANO3, HIVEP3, UGT8, CPPED1, SH3YL1, USP12, CFAP58, DOCK1, TRPM8, PAPSS2, RCHY1, PRKAG2, IRAK1BP1, UNC50, LRRTM4, CA10, MYH13, ARHGAP26, TNRC6C, KHDRBS3, PFKP, MCCC1, CD59, VMA21, MTMR8, RAD54B, SPINDOC, GRIN2A, FUNDC1, GPALPP1, CAMTA1, SLC25A21, AUTS2, MAST4, GAPT, MACROD2, RALGPS2, CNTNAP2, PMEPA1, NDUFB11, NRF1, KRABD4, CTAGE4, SACK1B, SLC24A3, RBM19, CPS1, RNF150, MEIS2, ZFP36L2, LAPTM4A, RGSL1, SH2D4B, BACH1, ANKRD10, FARS2, LRFN5, CEMIP2, OLAH, PRDM5, ATE1, FAM91A1, RAPGEF4, SSX2IP, STXBP6, MAP3K7, ADAMTSL1, SPANXC, THUMPD2, ADRB1, GALC, MMP12, NINJ1, SCAF4, DLG2, HMGA2, ALDH1L1, PRKD1, AP1S2, TBXAS1, BCAT1, CCDC83, CEP112, MAGEB1, HHIPL2, PLOD2, GJB5, PABPC5, CXorf51A, SH3GL2, PEX5L, PLCL2, PRIMA1, KCNF1, TRAM1L1, RCAN3, ERC1, ACBD6, GYG1, MCF2L2, TFAP2B, SLC35F1, SLC18A1, SUMF1, ZC3H15, ZNF496, TMCO5A, FRMD4A, DCAF4L2, FBXW12, UTRN, ASCC3, ZNF703, EPHA6, SGMS2, ZNF644, UNC79, UACA, ABCA8, SNTG2, HACD1, PAPSS1, CCBE1, IER3IP1, FRMPD2, PDAP1, GLI3, SLC24A4, TEX9, MAGEC2, ANXA13, FOXN3, CDC14B, HDGFL1, DTWD1, ITM2A, OPN4, GFRA1, RYR3, OSBPL6, ATG3, NCEH1, OSBPL5, CSNK1G3, CGGBP1, NOX3, CDC73, METTL22, SLC10A2, ALX1, CEP128, TRIM69, CDH5, DUSP10, HS3ST1, POGK, APEX1, STK17B, SPHKAP, PLXNA4, PREX1, JAG1, CDK6, CSMD1, DAB1, CLEC14A, FLT3, ANAPC1, RBX1, GPC5, TMEM61, MCTP2, RBBP8, GRM7, SSTR4, CYB5R2, TMPRSS15, TSPAN8, RRM2B, FAM135B, PRKCA, TNFRSF11B, POLR2D, CCR4, HPF1, ARHGAP45, PRKCD, RRAGB, SYT14, MDGA1, BOD1L2, CACNA2D1, GABRG1, NR3C2, THSD7A, CCDC39, GABRB2, C16orf82, SSBP2, CCDC88C, PPARGC1A, PTTG1, ROBO1, ST8SIA4, SDK1, ANO10, CCDC148, RGS7, CDH17, SVEP1, ARL5B, CDH9, MRPS7, PPM1L, TRNT1, COL11A1, CRADD, TFAP2D, REV3L, GRIN2B, BLM, CD200, HTR3D, PPM1A, VPS54, NAA30, CIMIP6, RCN1, FLVCR1, TBL1XR1, EXT1, DRC8, ZPLD1, RAB3GAP2, CRPPA, CSMD3, ZBTB14, TEX29, ZBBX, PMAIP1, NBEA, ASB3, PPFIA1, DENND1A, STYK1, CNTN5, IRS1, DACH2, IRX2, DTNA, MINDY3, FAM174B, TMEM140, COL28A1, PWP1, ACYP2, CNOT4, MATCAP2, AQP9, SPOCK3, TRPC4, SH3BP4, TMEM132B, PRSS1, TRIM42, ALDH3B2, TMTC2, TPCN2, PRDM2, RAPGEF6, CNTNAP4, PDE11A, ANXA2, HS3ST2, FAM133B, THSD4, CD5L, COL6A1, APRT, LMNTD1, TGIF2LX, SNRPA1, ANXA10, PCNX1, PIWIL1, FGGY, DHRS2, SCGB2B2, ADCY8, FBXO16, BCKDK, S1PR1, STON2, SMC2, TERF2IP, FOXL1, SPAG17, SESN3, NAA10, MKNK2, SAXO1, SGCZ, TCIM, PEPD, PKHD1, VRK2, DNAH5, SUCLG2, PRR16, BBS7, PAX7, XKR6, F10, PRKN, KLHL13, FAM184A, LNX1, ONECUT1, OTUD1, SCYL3, CERS3, PKD1L1, LDB2, CETN1, DSC1, IL7, SPATS1, GSTA4, ANKRD50, RTL3, SYTL2, TGFA, SELENOT, CDH13, ZFAT, EFCAB11, PCBP3, CAVIN4, FRK, CD48, ITSN2, LIG4, ADGRL2, FSCB, SSTR2, SLC44A3, PTN, TBC1D19, PTPRD, BIRC2, OSMR, BRAF, PIK3R5, IRF2, APOL6, CCDC125, SLC4A1AP, NRSN1, TUT7, LRRC3B, TFAP2A, RBM43, PCDH17, GOLGA5, MYO1B, ARHGEF28, OXCT1, UGT1A8, LBH, RIPK2, IRX6, CLPTM1L, SLC35F3, CEP192, CHSY3, TPK1, ASB9, ENKUR, RPS6KA4, MTLN, CNTN3, XPNPEP1, ANKRD1, THAP6, EXOC4, MX1, ETS1, KRTAP13-3, BEND7, EFNA5, ASAP1, SMARCA2, HNF4G, CERS6, SAXO4, ATP6AP2, ERRFI1, WSCD2, UTP18, AP1S3, GFM1, PARP8, B3GAT2, MYOM2, RTKN2, FGF10, SDHAF3, NALF1, CD47, CYSLTR2, PPP4R3C, COLEC12, DPYD, SAT2, TPRG1L, ERC2, ROR2, FGF13, NKAP, VAV3, RALYL, ADAMTS5, ENO1, PTPRK, ZNF519, DOCK9, ASS1, MBOAT1, CELF2, FOXN4, KCNT2, PSMD11, CFAP36, PROKR1, SMC3, RPS6KA2, IBTK, PSAT1, TENT5A, CHD6, ROBO2, SLC38A11, ZNF25, SLC39A10, HSPA12A, SPRED2, CLDN12, KRT28, C1orf53, ENO4, ZSCAN25, TUSC3, GALNT15, SLC6A16, TMEM117, GDNF, RDX, HS3ST5, AXDND1, TMEM40, CYLC2, GLUL, TAF2, SOWAHB, PLCE1, AOAH, NUF2, FAM110A, MALT1, CEP78, CMAS, ST8SIA1, DR1, CPED1, MXRA5, E2F7, FAM13B, NEDD1, HLA-DRA, CDKL1, NEDD4L, MYO16, IL23R, NEBL, POU2F1, DOCK5, ENPP3, BLTP1, SLC2A13, MTFR2, SNAP23, MMGT1, NABP1, GJC3, AMPH, JAK1, MSANTD3-TMEFF1, HMGXB4, SLC19A1, SERPINE2, GLRA1, UBE2E2, DNAJC11, AFAP1L2, TCOF1, CCDC30, STARD3NL, SMAP1, SAXO6, JAKMIP2, USH2A, NECTIN1, NLGN4X, MAFK, GPR63, LUZP4, ASCL1, RBMS3, PDK3, MGAT4C, SLC15A4, LRIF1, WDR72, CCDC85A, PLEKHF2, MC4R, TM2D3, CDRT15L2, PRRC2C, ACVR2A, APBB2, PCDH10, DSCAM, CHST15, OR51B5, TM9SF2, MUC5B, FAM194C, LRP1B, CNBD2, FAM135A, KY, LPAR1, TBC1D5, RHOBTB2, PDZRN4, ARL4A, GFRA2, RPL32, SPP2, IQCF6, GUCY1A1, TMEM98, TMEM229A, CLNK, UCP2, IKZF1, IL1RAPL1, PTPRZ1, MAGEA4, FAT1, GALNT1, RBFOX1, LRRIQ3, THOC5, UPP1, PTGER4, FTCD, MSRA, ADCY3, SPRED1, KCTD7, SERPINA10, SLC5A12, ITGA8, FRMD5, LRMDA, KRAS, SLC12A2, UNC80, FOXB1, TLL1, PMCH, GALNTL6, GABRB3, EVX1, CDH12, INO80C, SLC13A1, GIPC2, ATP23, FSIP1, DCLK2, SASH1, TMEM144, SYCP2, VCX3A, TAC1, SYT13, RIGI, ALPP, PELI2, TMX1, SH2B3, PDE4B, SPINK1, KLF6, ST3GAL1, PTPRG, DPM3, COMMD10, APOB, COX5A, GSTCD, GLIS3, PRPF40A, CAPZB, ARHGAP15, PLPP3, SPATA16, KCNE3, CRYM, APCDD1, IMPG1, TACC2, GREB1, YTHDF3, ANK3, KLHL1, ZFP64, CYB5R4, CYYR1, GATA3, ATRNL1, IL21R, RPL6, PPY, ECE1, MITF, ABHD17C, ETV5, LMO7, PHLDA1, KIF18A, LRCH2, WNT5A, ANTXR1, PGRMC1, PLAC1, NOVA1, RGS17, SLC4A10, RPLP1, JCAD, PAMR1, SGCD, PTGER3, CST7, FBLN1, SHROOM3, CHAT, KIF26B, ARLN, ERN2, GALR1, GRIK1, PLPPR1, PRKG1, RYBP, FCN2, TMEM47, HTR5A, UTS2B, CALN1, ST7, CCDC34, TANK, NMNAT2, TMCC3, ACACA, UNC5B, TRPC4AP, TAFA2, EVA1C, MDFIC, GALNT13, PTBP2, TFDP2, GALNT3, CACNG4, PRLR, COL6A3, KIRREL3, ANKRD42, CHL1, TOX2, FAT3, HSPB3, GALNTL5, SLC35F5, GALNT5, SERPINA11, TLE3, FBXO33, ACER1, DNM3, NAA11, GPR158, VIM, SH3BGRL, ILDR1, WARS1, MAGEA1, NDUFA5, SLC24A2, STAB2, FBXO21, IRX5, COL21A1, SLC3A1, HMGCLL1, TXN, MAN1A1, ISX, SEC61B, ST3GAL5, CHODL, NR3C1, NUDT10, HTR2C, BASP1, STK39, PHC3, SUSD6, MYCBP2, CTNND2, SLC22A10, CDHR3, FOXP2, KHSRP, MFSD1, GCOM1, USP28, RPS15A, C2CD4B, IQGAP2, NAV2, LTC4S, NLGN1, PDZD8, NAA35, DIAPH3, FSHR, TLR5, COQ2, EPG5, LPCAT1, MKKS, SHISA9, NEUROG1, TMEM18, KCNK2, RAPGEF2, NMBR, GBE1, IRF2BP2, IPMK, TMEM255B, TLR6, CD1A, RABGAP1L, EEA1, RAD21, ZDHHC19, FRMD7, GYPC, VPS4A, MTX3, SLC39A11, KCNA10, FAM241A, USP25, GPIHBP1, NUP35, SLC24A5, DUSP6, MCTP1, SNX9, CCDC93, UBE2QL1, LDHB, AOPEP, HSDL2, TAAR9, TPO, HGF, KRT72, HBS1L, SFMBT2, TENM2, RIMS2, RFTN2, KCNS3, SCN3B, NRG1, KCTD12, VLDLR, CFAP61, ABRACL, DYSF, GTF2F1, BCL2L11, CACNA2D3, IYD, DDX47, IRX4, LRFN2, MED30, ARHGAP32, ICA1L, ABCA12, TMTC1, KCNS2, OBI1, HINT1, PHACTR1, NRXN1, PRELID2, SUPT20HL2, TLE4, CCDC18, RSPH1, ARSB, SP140, TP53RK, EGFLAM, ARAP2, OLFM3, MAPK10, GFOD1, CC2D2A, C16orf95, NMT2, IGFL1, SQSTM1, PBX1, MAGEA3, BICDL1, MYL1, SLC30A8, COL1A2, ZNF804B, THBS2, NYAP2, CNTNAP5, BAZ2B, FRMD1, NMUR2, FGF23, IQCJ, TNFRSF9, SPMIP3, C6orf58, TSN, SEC16B, ATF7IP, ADAMTS9, MTX2, FAM133A, FBXO4, TRPS1, ZHX2, NCOA1, ATXN10, TRIB1, DLGAP1, PPP1R14C, PLXDC2, CFAP210, GPR26, PLCB1, INO80D, CES5A, CHD1L
